Paper: PMC11588664
Source: Rummagene, which extracts columns of genes from supplementary tables. Genes are given as human symbols even where the study used another organism, and not in the table's order.

Column: 41375_2024_Article_2444.nxml-Table_2-CAR_target
Genes (6): TNFRSF17, CD22, MSLN, CD276, CD19, ERBB2

Column: 41375_2024_Article_2444.nxml-Table_2-Discovered_target
Genes (10): PRDM1, ST3GAL1, PRODH2, PMAIP1, RASA2, NUDT21, CD58, PIK3CD, PDIA3, SOCS1
